Gene lists read by software from the paper's tables and supplementary files (Rummagene). Names were converted to human gene symbols, whatever the organism studied; row order is not kept.

Genes (10): CDKN2A DLAT DLD FDX1 GLS LIAS LIPT1 MTF1 PDHA1 PDHB
Column: Table2.xlsx-Sheet1-CRGs; Table1.xlsx-Sheet1-CRGs
Caption: Click here for additional data file

Paper: PMC9513614
